Paper: PMC3804126
Source: Rummagene, which extracts columns of genes from supplementary tables. Genes are given as human symbols even where the study used another organism, and not in the table's order.

Column: v1.xml-Table_2-Gene
Genes (8): APEX1 ERCC1 ERCC2 MGMT XPA XPC XRCC1 XRCC3
